Paper: PMC13565444
Gene lists read by software from the paper's tables and supplementary files (Rummagene). Names were converted to human gene symbols, whatever the organism studied; row order is not kept.

Column: v1.xml-Table_2-Gene_Name
Genes (6): ACTB, BCL2, BECN1, CASP3, MAP1LC3B, PCNA
